Paper: PMC7430879
Source: Rummagene, which extracts columns of genes from supplementary tables. Genes are given as human symbols even where the study used another organism, and not in the table's order.

Column: 12859_2020_3702_MOESM7_ESM.xlsx-EdgeList-NodeName_Harmonized_Source
Caption: a single pair of nodes has multiple types of interactions with one another (Table **S6**)  Additional file 7: Table S6. Multiple edge types between pairs of nodes
Genes (35): CCL21, CCL19, TNFSF13B, TSLP, CXCL8, IL21, IL27, CCL7, CCL4, DCX, CCL11, IL3, IL2, CCL2, IL9, CXCL2, C3, IL1A, IL5, C5, CCL3, CD40LG, CXCL3, IL18, CSF2, IL13, CCL5, IL10, CCL24, CCL26, CXCL1, CCL13, IL6, PPBP, IL4

Column: 12859_2020_3702_MOESM2_ESM.xlsx-Edgelist-Source_Receptor
Caption: and the nature of each directional interaction was recorded into a network table (Table **S1**)  Additional file 2: Table S1. Complete immune interaction table
Genes (18): CTLA4, CXCL13, ICOSLG, BTLA, IDO1, CD40LG, CD274, FLT3LG, ICOS, CD40, KLRK1, CD28, TNFSF13B, CD70, CD80, TNFSF8, PDCD1LG2, KITLG

Column: 12859_2020_3702_MOESM6_ESM.xlsx-XpressoSearchList-NodeName_Harmonized
Caption: Additional file 6: Table S5. Search terms used to generate immuneXpresso comparison network
Genes (87): IL24, CSF2, IL9, KITLG, CCL17, CCL27, CSF3, CSF1, IL25, CCL16, TNFSF13B, CCL1, TNFSF11, IL37, MIF, CCL7, CCL15, CXCL1, CXCL16, CCL4, IL1A, DCX, IL2, CCL18, CD40LG, CCL23, IL10, IL16, CXCL8, IL19, LIF, CCL21, MBTPS1, PPBP, IL4, CX3CL1, IL21, IL18, CCL20, CXCL5, IL26, CCL8, CXCL10, CXCL9, CCL26, CCL11, IL13, CCL19, IL17A, IL33, IL3, OSM, CCL3, IL11, IL7, CXCL6, CCL2, CXCL3, CCL28, IL20, SPACA9, CCL25, IL5, CXCL13, CCL13, IL22, CCL22, IL15, IL27, TNFSF8, IL32, CXCL12, IL6, CCL5, CCL24, CCL14, VEGFA, IL31, CXCL14, CXCL11, TSLP, CXCL2, TNFSF12, IL17F, TNFSF14, IFNL1, PF4

Column: 12859_2020_3702_MOESM6_ESM.xlsx-XpressoSearchList-Name_for_Xpresso_Search
Caption: Additional file 6: Table S5. Search terms used to generate immuneXpresso comparison network
Genes (85): CXCL14, CCL25, TNFSF12, IL18, CCL7, CXCL13, CXCL10, CCL8, IL24, TGFB1, IL15, TGFA, CXCL11, TNFSF13B, CXCL12, IFNL3, CSF2, CXCL1, IL4, CCL23, CCL24, IL3, CXCL16, CCL18, CXCL5, CCL1, IL1RN, IL20, CCL14, CCL16, IL33, IL17F, IL11, IL27, TNF, CCL2, IL9, IL6, CCL15, TNFSF11, CCL11, CXCL2, IL19, PPBP, IL25, CCL26, SPACA9, CXCL6, IL17A, IL5, TNFSF8, IL16, CCL21, IL2, IL26, IFNB1, CCL27, IL31, IL22, CCL4, CSF1, CCL20, CXCL3, CSF3, CXCL9, CCL22, CCL3, IFNG, CD40LG, IL1B, CX3CL1, IL1A, TNFSF9, CCL5, IL10, CXCL8, CCL17, IL13, PF4, IFNL1, CCL19, CCL13, IL7, IL21, IL32

Column: 12859_2020_3702_MOESM6_ESM.xlsx-XpressoSearchList-Actual_name_in_Xpresso_Results
Caption: Additional file 6: Table S5. Search terms used to generate immuneXpresso comparison network
Genes (87): CXCL16, TNFSF13B, CCL14, CXCL2, CX3CL1, CSF3, IL2, CXCL11, CSF1, KITLG, CXCL1, IL9, IFNB1, CXCL12, CCL21, IFNL1, CCL16, CCL27, CXCL8, IL22, CCL15, IL10, CCL3, IL6, CCL7, CCL11, CCL17, PPBP, IL21, IL1RN, SPACA9, IFNL3, CCL23, CCL2, IL5, IL32, CSF2, CCL20, IL25, CCL25, CCL22, CCL4, IL18, CD40LG, IL11, IL19, TGFA, TNF, CXCL6, CXCL9, IL1B, IL24, CCL18, IL17F, PF4, LIF, CXCL13, IL26, IL27, MIF, IL33, CXCL10, TNFSF9, CCL24, IL1A, OSM, CCL1, IL7, CCL13, LTA, IL15, CCL8, CXCL5, CXCL14, TNFSF8, CCL5, TGFB1, IL3, IL4, CCL26, IL13, IL17A, IL16, IL31, CCL19, IFNG, IL20

Column: 12859_2020_3702_MOESM6_ESM.xlsx-IGvXDictionary-IG_name
Caption: Additional file 6: Table S5. Search terms used to generate immuneXpresso comparison network
Genes (78): IL20, CSF3, CCL2, CXCL8, CXCL9, IL7, IL15, IL25, CCL16, IL26, CCL8, CCL25, IL31, CXCL16, IL5, CCL4, IL17A, IL10, CCL17, CXCL6, IL1A, IL11, IL21, IL13, PF4, CX3CL1, CCL5, CCL19, IL3, CCL15, CCL26, CCL27, LIF, KITLG, IL33, IL17F, CCL24, IL16, CXCL13, IL4, IL6, CSF2, CD40LG, CXCL10, TNFSF13B, CXCL14, SPACA9, IL2, TNFSF8, CCL23, CCL1, CSF1, CCL7, IL18, CXCL2, OSM, CCL3, IFNL1, CCL11, CCL13, DCX, CXCL5, IL24, IL22, MIF, CXCL11, CXCL12, PPBP, CCL18, IL27, CXCL1, IL19, IL9, IL32, CCL22, CCL21, CCL14, CCL20
